Source: Rummagene, which extracts columns of genes from supplementary tables. Genes are given as human symbols even where the study used another organism, and not in the table's order.

Genes (8): IL1A, IL37, IL1B, IL38, CKAP2L, MERTK, IL1RN, NT5DC4
Column: 41467_2019_11881_MOESM6_ESM.xlsx-gestational_duration-Gene
Caption: To explore possible functional mechanisms underlying the association signal at the 2q1**3**  Supplementary Data 3

Genes (5): IL1A, IL1B, IL37, CKAP2L, NT5DC4
Column: 41467_2019_11881_MOESM6_ESM.xlsx-postterm_birth-Gene
Caption: To explore possible functional mechanisms underlying the association signal at the 2q1**3**  Supplementary Data 3

Paper: PMC6718389
